Source: Rummagene, which extracts columns of genes from supplementary tables. Genes are given as human symbols even where the study used another organism, and not in the table's order.

Genes (20): VHL TRIM31 RNF125 OTUD4 RNF5 NLRX1 PCBP1 OTUD1 TRIM25 FAF1 ITCH OGT PCBP2 OTUD3 RNF34 MARCHF8 TRIM21 MARCHF5 PLK1 TAX1BP1
Column: fmicb-12-744348.nxml--Regulator
Caption: These reversible modifications are catalyzed by specific enzymes. PTMs of MAVS are listed in **Table 1**  The PTMs of MAVSTRIM31OGTFAF1OTUD3RNF125RNF5OTUD4MARCH5pVHLTRIM25CypAAIP4NLRX1PCBP2PCBP1TAX1BP1Ndfp1Smurf1/ Smurf2OTUD1TRIM21MARCH8RNF34c-AblTBK1 and IKKβNAC1Nemo-like kinase (NLK)PPM1A(PPMCα)/PPM1GPLK1Sirtuin 5 (SIRT5)

Paper: PMC8458965
